Source: Rummagene, which extracts columns of genes from supplementary tables. Genes are given as human symbols even where the study used another organism, and not in the table's order.

Genes (6): BLOC1S3, FUT1, OCA2, POMT1, RB1, SMARCB1
Column: plants-14-01163.nxml-Table_1-Treatment_Code; plants-14-01163.nxml-Table_2-Treatment; plants-14-01163.nxml-Table_4-Treatment

Paper: PMC12030579
